Gene lists read by software from the paper's tables and supplementary files (Rummagene). Names were converted to human gene symbols, whatever the organism studied; row order is not kept.

Genes (16): CCND1 HLA-DQB1 FASTKD4 DHFR HELLS CCND2 RAB2A CNDP2 HLA-DPA1 YWHAZ SERPINB1 RPS28 ENTPD1 ACTR2 HLA-DRB1 ANK3
Column: v1.xml-Table_2-Gene; v1.xml-Table_4-Gene

Paper: PMC8770990
